Paper: PMC6324477
Source: Rummagene, which extracts columns of genes from supplementary tables. Genes are given as human symbols even where the study used another organism, and not in the table's order.

Column: xeno-7-1-6702.nxml--Genes; xeno-7-1-6702.nxml--Unnamed_0
Caption: interest a Spearman rank order correlation analysis was conducted and results are summarized in **Table 3**  Spearman correlation coefficient hemi-matrix for inter-relationships of genes of interest. Significant correlations (p < 0.05 *, p < 0.01 **, p < 0.001 ***, p < 0.0001 ****) are in boldAHRCD9HSP70IFNγLYN1MAPKK3SLAMTGFß1
Genes (5): SLAMF1, MAP2K3, CD9, AHR, HSPA1A
